Paper: PMC6753625
Source: Rummagene, which extracts columns of genes from supplementary tables. Genes are given as human symbols even where the study used another organism, and not in the table's order.

Column: fimmu-10-02025.nxml--Common_name
Caption: of SSc. The IL-1 family cytokines and their roles in SSc are summarized in **Table 1**  The role of IL-1 family members in the pathogenesis of SScIL-1αIL-1βIL-1RaIL-18IL-33IL-36α, IL-36β, IL-36γIL-36RaIL-37IL-38
Genes (5): IL37, IL6R, IL36RN, IL18, IL38
